Gene lists read by software from the paper's tables and supplementary files (Rummagene). Names were converted to human gene symbols, whatever the organism studied; row order is not kept.

Genes (1324): EXOC2, KSR2, DLX3, HINT2, SDHA, CHTOP, SELENOI, WASF3, DHX8, NOC2L, CBLB, GATA2, SP4, HTR5A, BRK1, SPEN, PTPRK, MCPH1, UBR1, LGI3, DSG3, ARL1, IFNE, HTD2, ALX1, DMBT1, ZMYM2, IP6K2, KIAA1217, PRRC1, EEF1B2, MASP1, FBLN2, RIBC2, NOA1, GNL3L, CBX5, SLC51A, LRIG3, ASCL3, SSX4, NAA25, PARP8, NEO1, BRWD1, TLX2, NRBF2, HAUS2, NATD1, RNF43, HINT1, RFC3, BMPR2, XPO7, WWP2, TMTC2, ADGRV1, PIGN, BARD1, CDK15, ARSB, GON4L, SPEF2, CKLF, TAL1, FBXO40, RFX8, VEGFA, TRPM8, AKAP1, TSN, SPP2, SYNE2, IRS4, RHOJ, KDM5B, XYLT1, IL19, KCNF1, DRC9, AKIP1, NEFM, HSF5, TMTC1, FRAS1, CALCR, CRTC1, GPC3, BRD9, RBM17, SZT2, SCN5A, BIRC6, PKD1, TRPC5, ACAP2, ERCC4, HNMT, KCNS2, TBL1X, TFEB, STPG2, AGO4, LMX1B, PPM1A, TCF4, CDK14, DEDD, HSPA9, PGM5, TIAL1, NTAN1, CYLC2, CWC22, ENHO, XIRP2, NREP, OR8S1, MTX1, GSKIP, PLD5, PIAS2, TERB1, BSCL2, VAT1L, PPP2R1A, GLI3, GRM7, PLCL1, SNX5, MSRB2, DSC3, GPRASP1, PPIA, COMP, E2F5, NOP14, FGF12, C21orf91, DLG1, ZPLD1, BRDT, PDE3A, SESN3, BMP1, FNBP1, SPIN4, SLC51B, IFNW1, NUP50, HADHB, ARL15, WFDC1, ERAL1, PTPRR, NPY5R, ACSL6, GFRA2, RPTN, TET2, VWC2, KCTD8, VPS72, RBFA, GPR88, GRIA1, SH2D7, VCAM1, KCNJ6, RAB34, DOCK6, KCNV2, ESYT2, STAC2, PCCB, IQCK, DGKB, PCBP3, TIGIT, PKP1, NOMO1, FANCC, CSTF2, SPCS3, ANK2, COX7C, TSG101, LHX3, MKRN3, CD38, IER5L, CLCC1, MLLT11, COX14, TENT2, PRL, GALR1, NMT2, SLBP, FCHO1, BMP2K, BIN1, VAMP7, APOA1, TEAD4, SPIC, GIPC2, WDR47, ZBED4, ZC4H2, GULP1, FLI1, UPK3A, STK39, PRDM9, SLC24A2, AKT1, STK3, WWOX, GPSM2, INVS, TRPM1, SPG7, NPM1, CHD5, RRAGB, SDK1, KDM7A, ENO4, RTN1, UHMK1, REP15, HRH2, KLF8, BRD1, RYK, KCNK1, CHODL, NRG3, FKTN, TSC2, HSPB3, PSCA, EEFSEC, LRRC7, ACADL, CDC26, LPAR3, ABCB5, PDE4D, SIK3, CR2, KCNT1, UPP1, CNN2, LTBP1, GRIK3, SCMH1, MLLT6, RBBP4, NPHP4, OR5W2, NCAM2, WWC1, CHRD, YIPF4, CNTN3, PRR32, ZNRF2, MEOX2, TXNRD3, AMD1, ADCK1, TLCD1, KCNH8, HIPK2, EPHB1, SENP2, GPC5, ARL4C, HEY1, DAG1, IL15, QKI, RGS8, NAF1, FOXP4, SKA3, LIX1L, ZNF43, KNSTRN, CASC3, ADAM12, HHAT, ANO2, MMP16, RYBP, MAFA, AKT3, MFNG, WNT3, HECW2, NUDT4, SCLT1, BAG3, OLFM1, NUDT3, PCGF2, MSTO1, GIP, PRG4, NECTIN3, THOC6, RXRG, ABI3BP, ELF4, P3H2, ROBO2, NUAK1, SPIN3, AADAT, NCALD, CUL1, AJAP1, NCOR2, RGS2, C3orf52, LPP, VSIG1, NFIL3, CWC25, IFT20, ICMT, PHF14, UMAD1, GRN, SMYD2, HDAC7, GAB2, PARD3B, WIPF3, NEIL3, KIF6, TRIO, TDRD3, RFK, NSD2, IL12B, HCN3, FURIN, CD2BP2, OXSM, GPC4, KIF2A, EPHA4, CRBN, DCDC1, LMO7, KCNH5, PEX26, FZD7, MICU2, EGLN1, CERS6, KLHL4, GRIN1, PRC1, ERP29, CLIP1, RUNX2, ADCY8, JAZF1, BAG1, BAG5, NR1D2, GMDS, SMU1, FLOT2, ABCC12, ZMAT4, ABCB7, RPP38, NTRK3, TMTC3, URB2, PBK, GDE1, NACC2, RD3L, SNTG1, DESI2, TTBK2, HSFY1, SYT16, WDR89, CASP2, KAT8, SYCP3, DSCAM, TRPC3, LYRM7, ESX1, APOL3, VPS54, NRK, GINS3, SLC30A5, ITSN2, EDIL3, WNK2, TRNT1, GRIK1, MSRA, SPIN2A, CPEB2, ARMC3, MBD2, BARX2, MYO1H, CBLN2, GRM5, CHD1, LCP2, PSD3, SP2, KITLG, KLF12, NOL4, KCNT2, PAQR9, CNTN5, GORAB, OLIG1, KYNU, ADCY5, DNLZ, UNC5B, DCC, TET3, SMC2, JAM3, AMER1, PLPPR4, CENPC, CMKLR2, CNTN6, NOB1, RAB3IL1, LDLRAD3, SALL3, MMP1, RAN, FANCL, NEK4, APEH, RBM19, IRAG1, FMN1, TAF13, PARP1, BSND, GSTK1, OTUD1, SOX11, ASTN1, IZUMO1R, RTN3, ZFR, TAS2R40, OR5F1, PRCC, CCT6A, FLNA, EGR3, SRP68, HTRA1, FDPS, ADCY3, DSEL, RUFY2, ACER2, STMN4, LYPD8, DPP6, ESRRG, EEA1, RHOQ, IKZF3, ISL1, NLRC4, FST, TLR4, TPM3, NEFH, GNAT3, ADNP2, AMN1, GNAT1, AGPS, ORC5, HGD, UPK1B, HEPH, ACSS3, SLC1A4, TRABD2B, TYW1, SPEG, PAN3, LRFN5, REST, ISG15, SWI5, OR4C6, FABP6, RXFP2, RGS22, NXF2, MDFIC, TENM2, IRX4, PTPRT, AREG, SLC37A3, PTPA, CREG1, ZMAT1, THOC2, ODAD4, ACACB, STK31, POLR3K, RARB, PDK1, GPR61, EBF2, DAZL, WLS, TMC5, MTM1, VSTM5, GUCY2F, GNAT2, FSIP2, TMPRSS15, ATG4C, RIPK2, AIMP1, ADAM7, DPYD, FGGY, NXNL2, HAUS6, AFF3, MTMR1, DEK, PBLD, SFTPD, LMX1A, IL6, VSIG4, CSMD1, VGLL3, ELMO1, CYTH3, NOP58, MGMT, SET, PERM1, DLK1, LAG3, TCHH, BZW1, ERBB4, ENC1, SGCZ, IDUA, LPIN1, UBE2U, BBS7, MUC1, RTL9, NIPAL1, BTF3, EXOC3, CRHBP, GRB14, RELN, LRP2, POLR1F, PPARD, NTMT2, PCGF3, ADH5, SLC24A4, CFLAR, FGF9, DDX4, NFIX, RGS10, FEZF1, ZEB2, APOL6, ZNF81, DRP2, FRMD8, COL4A3, HAND2, SNX16, AQP8, NAIF1, FGF13, SMS, MCUR1, XCL1, LDHB, XTBD1, NAA35, GALC, HYI, GRK5, ZZZ3, DLG2, SAP18, SYT8, GRM3, NFYA, PROX1, GAMT, CMPK2, RYR3, ST6GAL1, OR2Z1, KCNJ8, OR2A5, BPTF, MOB1A, KHNYN, LRRN2, WDR70, TBX20, NRIP3, KCNH7, ADAM9, EAF1, TEAD2, HACD4, RNASEL, MOCOS, FHAD1, KCND3, SDF2, FRMD3, OSBP2, BCOR, RALYL, SIX2, CD55, IGF1, WDR48, ALCAM, ABHD6, THBS3, CLK1, RORB, PDX1, MEMO1, LEP, HAO1, TRMT61A, MAP1S, DHFR, AHRR, COA1, XKR6, DPH6, NPL, TAF5L, MAGI1, DKK2, ATF7IP2, NEK8, DACH1, AFAP1, MOB2, DUS1L, NUDC, PROS1, BOLA3, TPT1, FOXQ1, MTF2, GSAP, PPM1F, NSA2, ASH1L, RGS7BP, ADD2, GNAL, EPHX4, BEND4, TFEC, APOC3, SNX29, RHOV, MLIP, APLNR, UVSSA, KIF27, STX1B, TRIQK, MED27, EEF1A1, HES4, TEAD1, TRAK2, H2AC25, IGFBP3, PEX5L, PLOD2, PBX1, AVEN, GCDH, BSN, DRC10, MARK3, FNIP1, SPECC1, PRLHR, TXK, RGS7, GCNT1, RTCA, TENM3, DOCK5, LNX2, TGIF2, MAST1, LBH, KLC1, MCEE, GREM1, LRFN2, ASTN2, EXOC7, MAML2, NOP56, NWD2, UTP25, XYLT2, SAMD3, NEK7, FOCAD, CEMIP2, CALN1, SUMO1, WDR1, DSCC1, CHST2, CENPI, RBM5, LRBA, ST3GAL5, TRIB2, MOGS, MYLK, SLC30A9, DPPA4, QRFPR, AGRN, SMUG1, ENPP7, FOXG1, MTPN, KAT2B, OR4X2, HMGB3, AP3S1, DCTN1, N4BP1, ISX, TACR3, CADM2, CCER1, CTH, C4BPA, PIGC, PARVG, KRABD3, RBM28, LDLR, HDAC9, FSHR, TMC6, ROR1, RITA1, DAPL1, OR6C2, FREM1, NTRK2, UTP20, OTOGL, RCOR1, AIG1, TANK, GIT2, BTK, ROMO1, DAB2, FSTL5, CD58, PDZD8, SRP54, GRM8, ENSA, NR3C1, KCNK5, DPP10, MACF1, COX5B, ALG13, PIGG, ATP9B, LATS2, GRIA3, RTP4, FBXO22, EPHA5, DEUP1, WDFY3, AP3B2, MLLT3, VRK1, SGO1, SNX2, NGEF, ATP5ME, RRAGC, ADAM2, MEIS2, NHEJ1, OTX2, NRP2, OR9G4, LYRM4, WWC2, SOX4, ATG5, ABI3, GLRB, WNT9B, DOK2, HERC2, STUM, PALMD, EGR4, BFAR, SPACA5, TAF11, PDE4B, TYRP1, KIF15, AACS, PTMS, CYYR1, PSMC3IP, EVA1C, LRP1B, STK38, IMPG2, SEC13, ACOT7, IFT80, KLF15, ATF2, CDC42BPB, FEM1B, NKAPL, SUCO, APBA1, RBMS1, VAV3, PROM1, CTIF, NPAS3, LBX2, KCNC2, HIF1A, CXCR3, DYM, GLI2, RMI1, NR5A2, NTM, TOMM40, KANK2, SLC67A2, HAUS8, PTAR1, STIM2, ACTL9, PSMG1, CPLX1, CD1A, OR4P4, IGFBP2, IL1R1, NFX1, NOVA1, PAMR1, TCP11, ERI3, PPM1B, BRAP, CNTFR, OGA, PITX2, ATL1, TBX15, SMYD3, CTBP1, KLHL1, GOSR2, TEN1, TPO, RWDD1, RUNX1T1, COCH, RYR2, HES3, MED1, VRK2, SUPT6H, CWC27, G2E3, FSD1L, PRTG, TTLL5, PDE1C, STS, ISCA1, PDGFC, TNIK, BIRC2, TDRD9, RAB1A, SERPINB2, DACH2, EGFL7, BHMT2, TEX10, TMCC3, YIPF5, MOCS1, TEF, LSAMP, AEBP2, CEP63, DGKI, HADHA, NLRC5, CENPN, SGPP1, ZACN, MAEA, KCNJ2, TXNL1, HDGF, NUP35, ABCG1, PLA1A, FZD2, CARD9, FOXD1, HK1, IGBP1, OTC, SP8, SPIN1, ITGB3BP, RPA1, MCTP1, SMC1B, ATP5MG, VN1R4, DNPEP, RAB44, SCNM1, SATB1, DGKQ, TAF7L, RRN3, MED20, DNM2, EFHD2, PTK2B, INPP5D, FGF10, ABCB4, MPHOSPH10, SIM1, ACER3, OR8K3, OR2A2, CORIN, SNN, MMP3, DOCK3, SMAD4, CASP8, TCF15, CAVIN4, TIGD7, MDFI, CASP9, SRSF3, XPO4, DOCK7, DLEC1, RRAGA, PEX3, CHIC2, TACR2, CNGA1, CLK2, SNX19, BHMT, GRIK2, NKD2, CDHR2, CELF1, EREG, FBXW7, OR8I2, AGK, SRBD1, TESK2, KTN1, NAGK, ABCA6, TECRL, GPD2, GAB1, SPON2, TBX3, CTF1, STAG1, FBXO41, WDR83, TRHDE, LRCH3, TBCE, BMP2, NHSL2, TTLL7, EXT2, DCLK2, IL5RA, KLF6, YKT6, CLNK, FOXN4, SYCE2, GAK, IPO11, CEMIP, EME1, SOX9, CPN2, FAN1, ALS2, GLIS3, HNF1A, STX4, ULK4, ADD1, MYOCD, MOK, TMOD4, GPSM1, GNAI3, PDK4, SPAG5, XKRX, TPPP, DCAF1, SBDS, BRSK2, DHRS7, DQX1, ACBD7, CCND3, BCL6, AASS, DRAM1, DAB1, ZFPM2, TACC3, OARD1, ID4, HNRNPK, RFTN1, RASA2, HCN1, PCSK6, PHF12, GMPR, PGK2, EXOC5, MAP2, PRDM7, TTC34, ATG2B, CBLN3, PDE6B, PDCD6, HPRT1, DACT1, NLK, MANF, GAREM1, ZFAT, LRRN1, HCCS, FOXF2, BMPER, DNM1L, OR2M2, POLR2D, CCDC59, KLF1, DSG1, HEXB, ARL4D, AGO3, TAF2, PCDH7, SYT4, ERVW-1, LYZL1, ADGRL4, IPMK, UBE3B, KCNA4, RAB28, RGS12, NCK2, MGAT2, CNTN4, DAAM1, TMC3, MTHFS, FRY, DNAI1, KY, COX10, WNT7A, ABCA5, SCN7A, CTRC, FGFR2, CLMN, EOMES, ZPBP, CRIM1, TBR1, HTRA4, VMA21, EMB, GNPTAB, DAPK2, PATJ, STX3, SAMM50, CEP68, COQ4, TRIL, OR8K1, NOL4L, IL16, MTMR8, CTLA4, TM2D2, CALR, MYO1C, MCCC2, PFDN1, RASA1, PLCL2, SCRIB, HBP1, NOX1, TCL1A, TTC8, DSG4, ALG12, CLCN1, SCPEP1, CDK6, BEX2, ZIC3, FOXD3, RIPPLY3, BORA, OR6F1, CLIC5, REEP3, GPBP1, CPSF2, ATE1, AMPD2, CD36, TOMM20, ELP2, NBPF4, PASD1, GBX2, BET1L, MSL1, PCGF1, GRIP2, HMMR, CCR1, KRTAP1-1, B3GALT4, SPTA1, BRAF, LSG1, PCDH9, FOXR2, LMCD1, SUPT5H, UGT8, OR5M9, CISD3, PRDM1, LIPH, VEGFC, ZDBF2, FOXN3, MEX3C, UNC5D, PLPPR1, AUTS2, MEAK7, PRDX6, INTU, FBXO8, CDC42EP1, SCFD1, HES1, BMP8B, PREP, USPL1, AGAP1, CCNG1, GALR2, RTP1, CDYL2, CMTR1, RGS4, PELI2, IKZF2, PIGP, PDE4A, EIF3F, ADGRL1, MAGI2, THSD4, ESCO2, SYN3, MCTS1, PXK, GDNF, OR2T2, ENOX1, KIF1B, FBXO43, BCL7C, MUC5B, SLC44A1, CDK2, BNC1, NEGR1, SGTB, ATG12, KLF5, DGKG, TRAF4, TINAG, CBLN1, ADGRL3, OPCML, TTC1, CAPS2, RNF8, NSDHL, CEP72, CENPF, MTCL1, DOCK8, MARCO, TRUB2, SLC24A1, PCSK5, SLC49A3, JADE2, PARN, BOLA2, NFIA, VLDLR, KNOP1, LAGE3, ARNT2, TRRAP, LARGE1, CNTN1, TBX5, GATB, RTKN2, BICD1, NAV3, BTBD9, QDPR
Column: 12864_2025_11541_MOESM1_ESM.xlsx-Supplementary_Table_S27-Unnamed_4

Genes (571): CUL1, CDK6, RFTN1, MTMR1, RFK, DPH6, PWP1, H2AB1, TDRD9, RRAGB, SSU72, EMB, HDAC3, SDF2, INTU, TSN, P3H2, PSD3, NEO1, ADH5, SMS, CENPI, G6PD, OTC, NEFL, DLK1, HTRA4, CALCR, MED26, PHF8, VEGFC, PTPA, ALCAM, WNT9B, MSRB2, COX7C, TACR3, RTL9, JAM3, ARL4D, WNT3, LSAMP, DOCK5, WWP2, NXNL2, MYOCD, GPC3, NEGR1, CYTH3, CADM2, PJA1, KCNH8, XCL1, TMCC3, GORAB, CXXC1, KCNJ8, EPHA5, SLC30A5, DMD, SYT8, TIGD7, FOXO4, BTK, ALG13, ARMC3, XKRX, TYW1, WDR82, RMI1, PPIA, PLA1A, ST6GAL1, TKTL1, SMC2, NWD1, EXOC2, CLNK, FZD7, NUP35, PCDH9, ELF4, LYZL1, TTBK2, KTN1, DACT1, FAXC, ADCY5, MCTP1, TRUB2, GNPTAB, HEPH, SPACA5, HDAC6, CBX5, IP6K2, GUCY2F, CRIM1, NCOR2, PRDM7, KIAA1217, HDGF, GPR61, TMOD4, BSCL2, OR2H2, XPO4, VLDLR, ABCB4, FEZF1, MEMO1, BCOR, GRIA3, SPIN2A, SPECC1, BRAF, AKT3, ESX1, KCNC2, POLR3K, VPS54, MEIS2, XKR6, BARD1, AUTS2, PARP1, PFDN1, LRCH3, ZMYM3, GIGYF2, GDNF, RALYL, KLHL1, CPSF2, ZNRF2, HHAT, NHSL2, LIX1L, TBX20, LDHB, HIPK2, NUDT3, AASS, MAFA, NPL, ADCK1, DIPK2B, HDX, SIM1, POLR1F, NAF1, WDR48, MTMR8, CCT6A, PCSK5, ATG12, CALN1, AKIP1, WNK3, SNX12, GALC, PAM16, OGA, ID4, HBP1, TRRAP, LAGE3, NOP58, SOX9, RWDD1, PPM1A, CDK2, CENPC, ASH1L, UPK3A, GNAL, MTHFS, APLNR, DMBT1, DNLZ, MED27, GRM5, TRMT61A, RP2, RPA1, ATP5MG, NEK4, STK3, ANK2, CXCR3, FOXN3, MASP1, TERB1, ERBB4, PRL, QKI, APEH, STUM, ECI2, WIPF3, VGLL3, DEK, OTUD1, DET1, TM2D2, ZPLD1, CNTN5, IL5RA, DPP10, DPPA4, AJAP1, NCAM2, TXK, LIPH, IPO8, GOSR2, TLCD1, NEIL3, GRIN1, BBS7, EZH2, LDLRAD3, CDC26, LEP, MTF2, IL16, SGO1, TBX15, RD3L, NEK8, REEP3, TRPM8, OR2B3, PALMD, NXF3, UBL4A, GLIS2, FBLN2, PCDH7, CARD9, BMP2, TEN1, HSPB3, QDPR, CD1D, HPRT1, RBM17, GLRX3, CTLA4, HIF1A, CD2BP2, VSTM5, NRK, DNPEP, DCC, FGF12, EVA1C, LMX1B, RNF20, CWC25, GLI3, HMGB2, DLG3, UBR1, ODAD4, ZNF81, KLC1, SCLT1, MTM1, SEC13, OR2M2, CD36, CTH, DRP2, JADE2, AADAT, FMR1, HGD, RAB34, PABPC5, DAZL, HADHB, NSD2, ADD1, CAPS2, LRCH2, SMYD2, COX5B, GALR1, DLG1, RTP1, KLF4, FOXG1, ST3GAL5, EEF1A1, NOMO1, BEND4, NFIA, MARK3, GNAI3, PDGFC, CYLC2, CHID1, GRIK1, HAO1, DYM, THOC2, FOXQ1, TMTC1, KCNF1, PELI2, IRS4, SPIN4, SATB1, IFNE, GSAP, FOXR2, TRIQK, CNN2, ACSL6, BPTF, PEX2, ASXL3, RASA1, GPC4, KCNA4, GPSM1, NATD1, GDE1, CTBP1, MTCL1, SSX4, AVEN, FLNA, BMPR2, TRPC5, SCNM1, ABCB7, FAM3A, FBXL4, BET1L, KCTD8, ORC5, NECTIN3, PEX3, ADGRV1, ARL15, LATS2, NOVA1, TEX28, CD1A, MLLT3, PRPS1, NHEJ1, FANCC, NPM1, EEA1, PDE4B, AP1B1, TMPRSS15, GATA1, PROX1, NRIP3, CLIC5, HDAC7, AP2A2, MCUR1, NEK10, ACAP2, EGFL7, ERVW-1, HUWE1, ADGRL3, TYRP1, SUPT6H, PARD3B, WDFY3, NTAN1, TCP11, PPP2R1A, RELN, SRSF2, PLCL2, CD59, PLPPR1, MPRIP, NEFM, DESI2, AMN1, ADGRL1, EPHA4, CYYR1, QRFPR, TET2, CNGA1, DCLK2, FSD1L, CCER1, EDIL3, LRIG3, LPP, FSTL5, GRIA1, LARGE1, VMA21, FGGY, PKP1, GCNT1, SNN, BARX2, CSTF2, MED1, OR2T2, IGFBP2, DACH2, SMIM7, MFNG, LRFN5, LCP2, XYLT1, IGBP1, LYRM4, OTX2, ENO4, ROBO2, TTLL7, PHF6, NXF2, ZIC3, BICD1, VPS72, TECRL, KCNS2, TAF7L, AGTR2, NFIX, GMDS, HAUS8, RTCA, MUC5B, TRNT1, HMGB3, FER, EBF2, LYPD8, ACSS3, CLIP1, HCN1, CDHR2, FGF13, TCF4, AMER1, CXCL8, SYT16, ERAL1, GRM3, RXRA, PRTG, PEX5L, RGS4, BAG5, TXNL1, KCNH5, MLIP, SLC30A9, BMPER, TSG101, NTMT2, COQ4, GPRASP1, DAAM1, MACC1, FLI1, TRAF4, CORO7, CDO1, ADAM9, CHD6, IRX4, KIF1B, RGS7BP, XRCC2, HSPA9, SPIN1, CEP68, SET, PRDM9, PLPPR4, IL15, TMC5, SALL3, VDR, NOX1, OR8A1, TRABD2B, CDK15, TEAD1, RGS7, EGLN1, BIRC2, OR4X2, FGF10, NSF, CRBN, ESRRG, FGF16, RTP4, RAN, GRN, ZXDB, ACACB, IGFBP3, GPRIN3, ZMAT1, STK31, ARNT2, NRP2, FSIP2, IKZF2, BSN, AGAP1, ZC4H2, TRPC3, TPPP, ISX, FLOT2, FBXO40, SNX5, POC5, SPON2, PIAS2, KLF8, RAB1A, VSIG4, KDM7A, RBBP4, RASA2, HSD17B10, CAVIN4, FURIN, ABCA6, MICU2, FBXO3, ABI3, DHX8, TEAD2, SLC24A4, RAB28, FEM1B, PRR32, KIF6, SYN3, PTPRT, CCDC59, SLC51B, BRAP, PRG4, PAMR1, GLIS3, TOMM40, KCND3, KNSTRN, AFF2, TENT2, DPP6, KLHL4, DRC9, SPIN3, MOB2, KCNJ2, ULK4
Column: 12864_2025_11541_MOESM1_ESM.xlsx-Supplementary_Table_S28-Unnamed_4

Paper: PMC11987376 (part 8 of 8)
